Source: Rummagene, which extracts columns of genes from supplementary tables. Genes are given as human symbols even where the study used another organism, and not in the table's order.

Genes (8): AURKA CD40LG DIABLO FASLG GNLY HR TNFRSF21 ZBP1
Column: medi-101-e30280.nxml-Table_1-Gene_name

Genes (571): ACHE ACTB ACTC1 ACVR1B ADAMTSL4 ADRM1 AFG3L2 AGFG1 AGO2 AHR AHSG AIFM1 AIFM2 AKAP8L AKNA ALYREF AMBRA1 ANXA1 AP2B1 AP2S1 APC APOOL ARHGEF2 ASIC1 ATAD3A ATF4 ATG5 ATP2A1 ATP5F1C ATXN2L AURKA AVEN AXL BAG2 BANF1 BAP1 BAX BBC3 BCL2 BCL2L1 BCLAF1 BDNF BECN1 BID BIRC2 BIRC3 BMI1 BNIP3 BRAF BRD4 BUB1B C20orf204 C5 C6 C7 C9 CAD CADM1 CALM1 CALM2 CALM3 CALML5 CALU CAPN7 CAPZA1 CARD6 CASP1 CASP10 CASP2 CASP6 CASP8 CBL CCL2 CCNT1 CCT3 CCT5 CCT6A CCT8 CD40LG CD74 CDC37 CDC42BPG CDC7 CEP170 CEP44 CERK CFLAR CHMP4B CHTOP CHUK CLEC7A CLINT1 CLTC CNBP COPA COPB2 COPS2 COXFA4 CPSF2 CPSF3 CPSF6 CRTAM CTAG2 CTSB CTSD CTSH CTSL CTSS CUL4A CXCL1 CXCL5 CYLD DAPK1 DCD DDX17 DDX3X DDX5 DIABLO DIRAS3 DNAJA1 DNAJA2 DNM1L DSTYK DYNLL1 EEF1A1 EEF2 EGFR EGR1 EIF2A EIF2AK3 EIF4B EIF4EBP1 ELAVL1 ELP1 EMD ERH ESR2 ESYT2 EZH2 FADD FAF2 FAP FAS FASLG FASN FIP1L1 FKBP1A FLII FLNC FLOT1 FLOT2 FLT3 FPR1 FUS G3BP2 G6PD GBE1 GCC2 GLTP GNLY GOLGA3 GOSR1 GPX4 GSDMD GSDME GSK3A GSK3B GSN GTF3C3 H1-10 H1-2 H1-5 H2AC12 H2BC12 HELQ HEMGN HGF HMGB1 HMOX1 HNRNPA1 HNRNPA2B1 HNRNPF HNRNPH1 HNRNPH3 HNRNPL HNRNPM HNRNPU HOOK1 HPRT1 HRNR HSP90AA1 HSP90AB1 HSPA1A HSPA1B HSPA4 HSPA5 HSPA8 HSPA9 HSPBAP1 HSPD1 HTRA2 ID1 IDH1 IDH2 IFNB1 IGF2BP1 IGF2BP3 IKBKB IKBKE IKBKG IL1A IL24 IL4 IPMK IQSEC1 IRAK1 ITPK1 IVNS1ABP JAK1 KCTD5 KHDRBS1 KIF11 KL KLF6 KRT1 KRT10 KRT14 KRT16 KRT18 KRT19 KRT2 KRT5 KRT6A KRT7 KRT8 KRT86 KRT9 LACTB LAMP2 LARP1 LEF1 LGALS1 LGALS3 LIMCH1 LITAF LRP1 LRRC59 LRRFIP2 LTBP1 LZTS3 MAIP1 MAP1B MAP1LC3A MAP3K7 MAPK1 MAPK14 MAPK3 MAPK8 MAPKAPK2 MERTK MGA MIB2 MIF MKRN1 MLF2 MLKL MMP13 MPP1 MPRIP MRPS12 MTOR MVP MYC MYCBP MYH14 MYH9 MYL12A MYL6 MYL6B MYO1B MYO1C MYO1D MYO5A MYO6 NFE2L2 NFKB1 NLRP3 NME8 NOD2 NOX4 NPM1 NQO1 NRIP1 NSUN2 NUCLEOLIN NUDT21 NUP214 OBI1 OGT OPTN OTUD4 OTULIN PABPC1 PABPN1 PADI4 PAK1 PALMD PANX1 PARK7 PARP1 PAWR PCBP1 PCM1 PDCD6IP PDIA4 PDIA6 PDLIM7 PELI1 PFKL PGAM5 PGLYRP1 PIKFYVE PINK1 PITPNA PKM PKP2 PKP3 PLEC PLEKHA5 PLK1 PNKD PNN POF1B PPM1B PPP1CB PPP1R12C PRDX1 PREB PRKAA1 PRKAA2 PRKN PRPF40A PRPF8 PRPS1 PRSS1 PSMA3 PSMC4 PTEN PTGES3 PYCARD RAI14 RALBP1 RANBP2 RARG RB1 RBCK1 RBM14 RBM14-RBM4 RBM25 RBMX RCC2 RCN1 RELA RFWD3 RHOXF2 RIOK1 RIPK1 RIPK2 RIPK3 RNF31 RNGTT RPL10A RPL11 RPL12 RPL13 RPL13A RPL15 RPL17 RPL22 RPL23 RPL23A RPL26 RPL27 RPL28 RPL29 RPL3 RPL34 RPL35 RPL38 RPL39 RPL4 RPL5 RPL6 RPL7 RPL7A RPL9 RPLP1 RPLP2 RPS10 RPS12 RPS13 RPS14 RPS16 RPS17 RPS18 RPS19 RPS20 RPS23 RPS24 RPS25 RPS26 RPS27 RPS27L RPS29 RPS3 RPS4X RPS6 RPS8 S100A10 S100A4 S100A6 SACK1D SCYL2 SEC16A SERBP1 SERTAD1 SF1 SFPQ SFTPA1 SGK1 SHARPIN SIRT2 SIRT3 SIRT5 SLC16A1 SLC25A1 SLC25A10 SLC25A13 SLC25A37 SLC25A5 SLC25A6 SLC30A9 SLC39A7 SNRPE SNRPF SOAT1 SOX17 SP1 SP6 SPATA2 SQSTM1 SRC SRP14 SRRM2 SRSF1 SRSF10 SRSF3 SRSF4 SRSF6 SRSF7 SRSF9 SSBP1 STAT3 STING1 STK38 STUB1 SVIL SYNCRIP TAB1 TAB2 TAB3 TANC2 TANK TBK1 TCOF1 TCP1 TET2 TGFBR1 THRAP3 TICAM1 TIMM50 TLE6 TLR3 TMEM263 TMEM44 TMOD3 TNF TNFAIP3 TNFRSF10A TNFRSF10B TNFRSF1A TNFRSF1B TNFRSF21 TNFRSF25 TNFRSF8 TNFSF10 TNFSF12 TNIP1 TNIP2 TNNT2 TNRC6B TP53 TP53I3 TP63 TPM1 TPM2 TPM3 TPM4 TRA2A TRA2B TRADD TRAF2 TRAF3 TRAF6 TRAFD1 TRIM24 TRIM28 TRIP6 TRPC6 TRPM7 TSC2 TUBA1B TUBA1C TUBA4A TUBB4A TUBB4B TUBB6 TUFM TWF1 TXN TXNIP TYRO3 UBAP2 UBC UBE2D3 UBE2L3 UBL4A UBR2 UCHL1 UGDH UHRF1 ULK1 USP22 UTP11 VBP1 VCP VDAC2 VIL1 VIM WDR77 WRNIP1 XBP1 XIAP XRCC5 XRCC6 XRN2 YBX1 YTHDC1 YWHAE YWHAG ZAN ZBP1 ZC3HAV1 ZFP36 ZKSCAN4 ZNF146 ZNF217 ZNF24 ZNF391 ZNF7 ZSCAN20
Column: medi-101-e30280-s001.xls-GeneCards-SearchResults-3-Gene_Symbol

Genes (7): AURKA CD40LG DIABLO FASLG GNLY TNFRSF21 ZBP1
Column: medi-101-e30280-s007.xls-drugCor-lncRNA

Paper: PMC10980369
